Paper: PMC12160074
Gene lists read by software from the paper's tables and supplementary files (Rummagene). Names were converted to human gene symbols, whatever the organism studied; row order is not kept.

Column: ETJ-24-0406.nxml-Table_2-Gene
Genes (8): TSHR, SLC16A2, THRA, DIO2, DIO1, DIO3, THRB, SLCO1C1
